Paper: PMC9935395
Gene lists read by software from the paper's tables and supplementary files (Rummagene). Names were converted to human gene symbols, whatever the organism studied; row order is not kept.

Column: 41594_2022_910_MOESM4_ESM.xlsx-TABLE_S3-Gene_name
Caption: We show in Fig. **1**  Supplementary Tables 1–6
Genes (176): ABI2, ACTN4, AMOTL2, ANP32A, AP2M1, APPL1, ARHGAP45, ARHGEF6, ATG4B, BAG6, BCAS3, BCL2L11, BCL2L13, BRIX1, CAMK2D, CBX8, CCDC6, CCDC93, CCT2, CCT3, CD2AP, CDK1, CDK2, CEBPZ, CENPQ, CENPU, CFL2, CHMP5, CHP1, CIAPIN1, CKB, CLTA, COG5, COPS8, CTNNA1, DDA1, DDX1, DDX3Y, DDX50, DENR, DSN1, DSTN, EDC3, EEF1B2, EEF2, EIF4EBP1, EIF4EBP2, EIF4G1, EPB41L1, EPS8, EXOC4, FMR1, FOSL2, FXR2, GINS2, GNG5, GPN1, H4C11, H4C2, H4C3, HAT1, HOOK1, HSP90AA1, ID1, IMPDH2, KRT1, KRT13, KRT17, KRT18, KRT19, KRT35, KRT73, KRT8, LIMA1, LMNA, LMNB1, LMNB2, LPIN1, LZTS2, MAPRE2, MATR3, MBD3, MCM2, MCM4, MCM6, MCM7, MFF, MITF, MRGBP, NAA10, NAP1L4, NCAPG, NCAPH, NCAPH2, NDE1, NOP56, NPM1, NUF2, NUP50, NUP58, NUP62, NUP88, OPTN, PACSIN3, PDK2, PFKFB2, POLD2, POLR1E, PPP1R13B, PPP1R7, PPP1R8, PPP2R5D, PRKAB1, PRKAR1B, PRKAR2A, PSMA5, RAD21, RALBP1, RALYL, RAMAC, RAN, RANBP1, RASAL3, RELB, RIOX2, RNF11, RNF20, RPL27A, RPRD1B, RRM2, SAFB2, SAP30BP, SEPTIN2, SEPTIN9, SF3B1, SFN, SFPQ, SH2D4A, SHTN1, SIN3A, SKP1, SMARCC1, SMARCC2, SNAPIN, SQSTM1, SSX2IP, STAM2, STIM1, STK24, SYMPK, TFIP11, THAP4, TRAF2, TRAPPC12, TRIM21, TSC22D4, TSEN54, TSNAX, TUBB, TUBB4B, TWIST1, TXLNA, U2SURP, UBL7, VAMP5, VAPA, VCP, VIM, WASL, XRCC5, XRCC6, YAP1, ZCCHC17, ZGPAT, ZNF24, ZNF48
